Paper: PMC8618235
Gene lists read by software from the paper's tables and supplementary files (Rummagene). Names were converted to human gene symbols, whatever the organism studied; row order is not kept.

Column: cells-10-03197.nxml--Factor
Caption: discussed, along with their respective functions and roles in metabolic plasticity, are summarized in **Table 1**  Summary of factors reviewed and respective roles in melanoma plasticityBRAFandRAF1 (CRAF)SOX2MCL1TRAP1RHOA and SRFSIRT3PTENAKT1
Genes (7): AKT1 BRAF MCL1 PTEN SIRT3 SOX2 TRAP1
